Source: Rummagene, which extracts columns of genes from supplementary tables. Genes are given as human symbols even where the study used another organism, and not in the table's order.

Genes (14): CCL2, CCL5, CXCL10, IL10, IL13, IL15, IL17A, IL2, IL4, IL5, IL6, IL7, IL9, VEGFA
Column: 41467_2021_21473_MOESM16_ESM.xlsx-Fig_3g_left_panel-Time_point_1h

Genes (12): CALCA, CCL2, CCL5, IL10, IL13, IL17A, IL2, IL3, IL4, IL5, IL6, IL9
Column: 41467_2021_21473_MOESM16_ESM.xlsx-Fig_4c-pg_ml

Genes (28): ANPEP, BSG, C5AR1, CD14, CD44, CD46, CD47, CD55, CD58, CD63, CD9, CR1, CSF3R, CXCR1, FCAR, FUT4, ICAM1, ICAM3, IFNGR1, ITGB1, MME, PECAM1, PLAUR, PTPRC, SPN, TLR2, TNFRSF1A, TNFRSF1B
Column: 41467_2021_21473_MOESM16_ESM.xlsx-Fig_S11e-Relative_expression_Relative_to_absence_of_rCbpD

Paper: PMC7902821
